Paper: PMC4887012
Gene lists read by software from the paper's tables and supplementary files (Rummagene). Names were converted to human gene symbols, whatever the organism studied; row order is not kept.

Column: pone.0156359.s001.xlsx-panells_article_extended-Gene
Caption: consistent clinical and biochemical data supporting their having an IEM studied in the panel (**S1 Table**)  List of genes included in the design organized by nosological group and associated disease.Columns 3 and 4 show the RefSeq NM number used for the analysis of each of the genes and the percentage of the covered region.(XLSX)  Click here for additional data file
Genes (170): ABCD1, ACAA1, ACADM, ACADVL, ACAT1, ACOX1, ADSL, AGA, AGL, AGPS, ALDH5A1, ALDH7A1, ALDOA, ALDOB, AMACR, AMT, ARG1, ARSA, ARSB, ASAH1, ASL, ASS1, BCKDHA, BCKDHB, BTD, CBS, CLN3, CLN5, CLN6, CLN8, CPS1, CPT1A, CPT2, CTSA, CTSD, CTSF, CYP27A1, DBT, DDC, DHCR7, DHFR, DLD, DNAJC5, DPYD, EBP, ENO3, ETFA, ETFB, ETFDH, FAH, FBP1, FOLR1, FUCA1, G6PC1, GALC, GALE, GALK1, GALNS, GALT, GAMT, GATM, GBA1, GBE1, GCDH, GCH1, GCSH, GLA, GLB1, GLDC, GLUD1, GM2A, GNE, GNPAT, GNPTAB, GNPTG, GNS, GRN, GUSB, GYG1, GYS1, GYS2, HADHA, HADHB, HEXA, HEXB, HGSNAT, HMGCL, HPD, HSD17B4, HYAL1, IDS, IDUA, IVD, KCTD7, LAMP2, LDHA, LIPA, MAN2B1, MANBA, MCOLN1, MFSD8, MMACHC, MMUT, MTHFR, MVK, NAGA, NAGLU, NAGS, NEU1, NPC1, NPC2, OTC, PAH, PCBD1, PCCA, PCCB, PEX1, PEX10, PEX12, PEX13, PEX14, PEX16, PEX19, PEX2, PEX26, PEX3, PEX5, PEX6, PEX7, PFKM, PGAM2, PGM1, PHGDH, PHKA1, PHKA2, PHKB, PHKG1, PHKG2, PHYH, PNPO, PPT1, PRKAG2, PSAP, PSAT1, PSPH, PTS, PYGL, PYGM, QDPR, SCP2, SGSH, SLC17A3, SLC17A5, SLC18A1, SLC18A2, SLC22A5, SLC25A13, SLC25A20, SLC2A1, SLC2A2, SLC37A4, SLC6A19, SLC6A3, SLC6A8, SMPD1, SPR, SUMF1, TAT, TH, TPP1
